Paper: PMC6708586
Source: Rummagene, which extracts columns of genes from supplementary tables. Genes are given as human symbols even where the study used another organism, and not in the table's order.

Column: v1.xml-Table_2-Mutated_Gene
Genes (17): ABCA1, AKT2, BMPR2, CACNA1C, CASQ2, DMD, ELN, GCK, KCNH2, KCNQ1, MYH7, NOTCH1, PCSK9, PKP2, RYR2, SCN5A, SORT1
